Paper: PMC11515662
Source: Rummagene, which extracts columns of genes from supplementary tables. Genes are given as human symbols even where the study used another organism, and not in the table's order.

Column: 12943_2024_Article_2151.nxml-Table_1-Targets
Genes (9): MSLN, PSCA, PROM1, BSG, CD22, ERBB2, GPC3, KLRK1, CD276
